Gene lists read by software from the paper's tables and supplementary files (Rummagene). Names were converted to human gene symbols, whatever the organism studied; row order is not kept.

Genes (81): ACTB, AQP5, ARRDC5, ASAP2, ATF7IP2, BOD1L2, BRCA2, CALCR, CCDC15, CCDC87, CCER1, CEP170, CEP55, CLEC18B, CLHC1, COX8C, CPEB1, CSMD1, CSNK1G1, DCAF12L1, DDHD1, DEPDC1, DNAI1, DNAJC27, DPYSL5, ELAVL2, EPHA10, FAM169A, FAM9A, FHL5, FSHR, GABRR1, GAPDH, GNAT1, GOLGA6A, GOLGA6D, HSF5, HSPA2, INHBB, LRP2BP, MAGEA10, MBNL3, MCHR2, MED26, MYBL1, NYAP1, ODF4, PCDHA7, POC1A, POU4F1, PRDM9, PRSS54, RALGPS2, REEP1, RFX4, RPL39L, SAMD4A, SCML2, SCN9A, SENP8, SFMBT1, SH2D6, SPATA12, SPIRE1, STK33, TCL1B, TDRD10, TDRD6, TKTL2, TMEM215, TTLL2, UBN2, UBQLNL, USP6, VCF1, WIPF3, WNK3, ZMYND12, ZNF280B, ZNF711, ZPLD1
Column: Table1.DOCX-0-Target
Caption: Click here for additional data file

Genes (51): AQP5, ASAP2, ATF7IP2, BOD1L2, BRCA2, CCDC87, CCER1, COX8C, CPEB1, CSMD1, CSNK1G1, DCAF12L1, DDHD1, DEPDC1, DNAI1, DPYSL5, ELAVL2, FAM169A, FHL5, FSHR, GNAT1, GOLGA6A, GOLGA6D, HSF5, HSPA2, MBNL3, MCHR2, MED26, MYBL1, ODF4, PCDHA7, POC1A, PRSS54, REEP1, RFX4, SAMD4A, SCML2, SENP8, SPATA12, SPIRE1, STK33, TDRD10, TKTL2, TMEM215, TTLL2, UBN2, UBQLNL, USP6, VCF1, WNK3, ZNF280B
Column: Table1.DOCX-1-Gene; Table1.DOCX-2-Gene
Caption: Click here for additional data file

Paper: PMC9533736
